Paper: PMC5790034
Gene lists read by software from the paper's tables and supplementary files (Rummagene). Names were converted to human gene symbols, whatever the organism studied; row order is not kept.

Column: DataSheet1.XLS-Table_S2-Unnamed_1
Caption: underwent SAP and admitted to the Department of General Surgery, Jinling Hospital, between March 20**1**  Click here for additional data file
Genes (288): NPTN CKAP4 ITGB2 GP1BB LMNB1 MCEMP1 HMGB2 CLIC1 H2AJ LITAF HSPB1 PTPRC IDH2 DAD1 VTN ATP5F1B APOA1 ALDH2 CALR H4C1 SNAPC4 ITGA2B SSR1 ACAT1 CS PRDX1 ALB LMNA SNRNP70 LGALS1 PADI4 CAPZB ANXA1 PDIA3 AK2 HSPA5 PPIB MDH2 ESCO1 MMP25 RAB11B CTSA SAA1 CORO1A CAPZA2 CFP HBA2 CR1 ITGB3 HBB MACROH2A1 MPO EIF5A PF4 MYDGF FCAR PPOX LCN2 EZR NLRP1 RAB3D KRT2 YWHAZ TIGD2 S100A12 ITGAL MGST1 BCAP31 ATP2A3 NPC2 PLEK PLSCR1 SERPINB1 PHB2 CHIT1 HNRNPC H3-7 APMAP VNN1 LMAN2 ACTN1 BST1 UGGT1 RNASE3 PRDX5 ALPL PHB1 TALDO1 ATP5MC2 DHCR7 FRS3 CFL1 SERPINA1 PRG2 DEFA1 MYO1F LRG1 HADHB CRISP3 AK1 ACADVL ARPC2 LTF PGLYRP1 VCP ATP5F1C SNRPD3 FGG P4HB HNRNPAB RHOG AZU1 RAB31 ERP29 GANAB PDIA6 MMP9 GOT2 H1-3 SORL1 CNN2 SFPQ CTSD GRN LYZ TLN1 DNAJB11 REEP5 TRPC6 HNRNPA2B1 PLBD1 HSP90B1 LAMP2 CTSG HNRNPD HSPA6 NDC80 SSR4 PTPN6 S100A9 MYL6 ATP2C1 GP9 MTRR CYP4F3 SLC16A3 EPX H2AX CLTC CHD4 SLC25A3 ARPC1B CD177 MYL12A FCER1G VDAC1 C1QA CANX CYBA CD55 MYADM HM13 CD44 GCA ATP5PB PRG3 MANF TBXAS1 RBM14 OLFM4 CRP ATP5PO FGB ATP5PD EIF4A2 DEFA3 ERO1A GNG2 HSPE1 BPI H1-10 VDAC2 ANXA3 STT3A H1-4 S100P NDUFA5 IMMT HNRNPL HSP90AA1 APOH TUFM ACTA2 CEACAM8 LAMP1 SPTAN1 SLC35A5 SQOR CD63 RAB39A MNDA ILK HNRNPU XRCC5 CLC PFN1 FGA RAB8A GNAI2 CORO1C VSIR HSPA9 ERLIN1 H1-5 CD59 ACAA2 TIMP2 REPS1 TUBB PGK1 CAMP SLC25A5 STOM HMGN1 H3-3A FCN1 ICAM3 ATP5MG DEFA4 ATP5MF-PTCD1 ITGB5 HMGN2 XRCC6 SFXN1 SRSF7 S100A4 C4BPA PPIA OR1N2 ACTB PRDX3 SIRPA LCP1 PSAP S100A8 CBX3 NDUFS2 MYH9 NNT MYH14 SRGN H1-2 PRDX2 GNAS PKM PLG MMP8 RTN4 ARL6IP5 THBS1 CA4 CHI3L1 FLNA DDX17 DBI HSD17B4 NIPSNAP3A VDAC3 DYSF SRSF3 PPIF RNH1 HNRNPA1 PCBP1 HSPD1 PTBP3 VIM GAPDH VAT1 RETN HBA1 RBM5 SLC3A2 RPN1 ATP5F1A FUBP1 RAB7A RAC2
